Paper: PMC8924664
Source: Rummagene, which extracts columns of genes from supplementary tables. Genes are given as human symbols even where the study used another organism, and not in the table's order.

Column: Data_Sheet_3.xlsx-S3-Supplementary_Table_3_The_gene_sets_used_for_marking_each_infiltrating_cell_type
Caption: of Charoentong, which contained 23 cell-type-specific sets of both innate immunity and adaptive immunity (**Table S3**)  Click here for additional data file
Genes (653): CXCR1, EIF3M, PSAP, KIF11, ABCB1, DPYD, HSPA6, CCL18, CD72, BCL2L1, MAPK7, IRF1, VCAM1, MMD, DPP4, CD48, CCR9, ENG, CAMTA1, DHFR, HEY1, AQP9, SRA1, TNFRSF10C, PARVG, SLC6A4, ATP5F1A, S100A9, BCL11B, HDC, YBX2, SIGLEC7, DAPK2, ISM2, GPR18, TNFRSF1A, DAB2, CTSG, GZMA, KDM4C, MC5R, FCGR2C, ANXA5, CCL20, ACTG1, PLA2G4A, RAB38, F11R, ARHGAP15, CRTC3, SLA, C2CD4B, CNR1, TMPRSS3, LAMC1, DEPDC5, THUMPD2, LILRA5, PSMC4, CCL14, P2RX5, FCRL2, INPP5F, LAIR2, CCR7, CCL23, INKA2, CD86, FST, RAB1A, GRB2, SIGLEC9, TEX264, RUBCN, CD180, KRT86, GBP3, NPL, IDH3A, CCNB1, MPZL1, FABP1, FTL, DBNL, CD19, EXOC6, ALOX15, RTKN2, CARD8, CSNK2A2, SMCO4, ARL1, AMT, TRAF1, CXCL1, CDK5, TNFAIP2, KRT23, DDX55, ITIH2, UBASH3A, TBX21, KIR2DL3, CD302, DRC2, CSF3R, NIBAN3, TREM2, CTSS, CHST12, SERTAD2, CCDC88A, SH3KBP1, SIRPA, CD6, GNLY, MS4A2, NOTCH3, DOC2B, FUCA1, VNN1, NOS2, CSF2RA, UPK3A, SLC35B3, LCORL, CNPY3, ICAM3, CSF2, IL32, ITGA2B, ADAMTS3, CD84, SELL, CLIC2, RHOA, FCRL3, EMP3, LDB3, FCGR2A, CD300LB, BTN3A2, ABCD1, HVCN1, CSF1, ANK1, CRYBB1, KIRREL3, ANKRD22, CDH2, PDPN, DLL4, ZEB2, TREML4, HLA-DQA2, DAPK1, PSAT1, KNTC1, TREM1, BST2, AHCYL1, FPR2, HAVCR1, CFP, AKR7A3, LONRF3, TOGARAM2, SNURF, NRP2, EGR3, TNIP2, CDHR1, PILRA, FADD, SPIB, B3GALT2, SLC15A3, CSTA, KIR3DL1, FCRLA, GPSM3, AMPD2, THBD, BTN2A2, RNASE3, MARCO, STAB1, DGKH, IVNS1ABP, WNT5B, MMP25, ITK, LAMP3, FOXP3, RGS1, ASGR1, NFATC2IP, COX7A2L, RPS9, OSBPL1A, EIF4A1, MLST8, SIGLEC8, AXL, CDC25C, CAPG, SDCBP, CCL4, IL17A, FOSB, HK3, ALDH1A2, DUSP6, SIGLEC10, GEMIN6, TYRO3, C1QC, COL5A3, STEAP4, RALB, CLEC10A, CD52, IGF1, NCR1, DCAF12, ADA2, GPR65, CYRIA, TXNIP, NME8, RGS16, COL23A1, MDH1, NUF2, HS3ST1, CCL3L1, KIR2DL2, LGMN, CCR2, CD101, CD209, UBD, DAXX, PTGIR, CHST15, S100A4, NR4A3, GATM, PNOC, FCGR1A, RYR1, TMED2, CSTB, SIGLEC5, MPL, HRH1, B3GAT1, KLRF1, CHRM3, SLC7A7, CEBPA, ATP5F1B, CTSD, CD27, OFD1, MS4A1, EXO1, SELE, S100A12, GMPR, HLA-DOB, FCN1, DYNLL1, RRAGD, SELP, TNFRSF17, GABARAP, KRT80, SLC25A37, MGAM, GFPT2, CYTH1, BCL6, NUCB2, HDGFL2, ADAM28, FCRL5, CD3E, FGF2, IL3RA, GIPR, ST8SIA4, CPM, CXCR2, LRRC32, GATA3, CFL1, NCF1, PTGES2, CD47, ITGAL, C1GALT1C1, KLRG1, LRP1, ACTR3, CFHR3, COL4A4, GZMH, BTNL8, ADGRE1, CD2, FERMT3, NCR2, CNPY4, FCGR3A, KLRC1, CNR2, BBS12, CXCR6, C2CD4A, EVI5, ALDH9A1, FPR1, ZAP70, ATP6V1A, IGF2, ADAMTS12, CR2, IL17RA, CDC7, TACSTD2, TRAF3IP2, CCL5, ALDH3A2, HAL, HLA-DQA1, PQBP1, BASP1, APOBEC3A, RCSD1, CLIC3, ITGAM, DACH1, ATP6V1B2, MICB, TNFSF14, CCT6B, PRSS23, IGFBP5, RAET1E, DUSP2, FASLG, PDE4B, LST1, RDX, RPS24, SIT1, IL23A, GASK1B, TRAT1, AHCYL2, DLC1, MICAL3, CLEC5A, DDX17, CCL13, LTC4S, CDC5L, ALCAM, IRAG2, HIVEP2, NRP1, BIRC3, RPS7, MS4A6A, SH2D6, MMP15, PHRF1, NAA16, CYP27A1, CD7, CSF1R, TLR8, CD1D, GPR183, IKZF1, CLEC4A, CSE1L, RRP12, AKT3, LILRB5, FGF18, CCL3L3, ILDR1, CLEC17A, GPT2, CD96, CD36, PDCD1, PNPLA6, ERBB3, HUNK, CLEC1A, CD22, FES, CCNA1, RAB27B, CDK5R1, EMP1, RNF125, CD207, MAN1B1, SLAMF9, PKD2L2, CLEC9A, PRC1, LGALS1, KIR2DL1, ADAM8, CD37, RBMS3, S100A8, GNAI1, CD69, ENTPD5, HSPB6, FUT4, FCGR2B, CPA3, EIF1, OGT, FBXO30, CD38, C1QB, CTPS1, GNG7, PLEK, ENC1, HOXA1, TSLP, GREM2, CTBS, FRAT2, TCL1A, NKG7, C5AR2, ACP5, AKNA, GPRC5C, STAP1, ZCCHC2, DNAJC12, AIM2, CD3G, PDE6C, DLEU7, ETS1, KLHL7, SKAP1, MAK, L1CAM, MNDA, CREB5, IL10RB, LRRC42, LMNB1, CD200, MOCOS, CALD1, CYP27B1, GSTA4, CD4, TAGAP, RPL37A, ST3GAL6, ATIC, AHSA1, METTL21A, CBX6, SAMSN1, BACH2, MARCKSL1, F12, IFT80, IL2RB, MINPP1, GATA2, CD8A, IL17F, LAMP2, CYBB, MFAP3L, GLS2, CASP5, HNMT, XPO6, IL17RC, GPR27, PHLDA1, PRDX1, PROK2, RAE1, PORCN, IL5RA, HELLS, FRMD4A, PDCD6, IL18BP, CD151, CREB1, METRNL, KANK2, CD33, ITGA9, ASB2, GAB3, P2RY10, VNN2, KLHL21, MBP, ABAT, CRTC2, DAB1, SP100, CA2, DYRK2, PDCD1LG2, CDH3, C1orf54, ABTB1, GRIN1, CAPZA1, IGSF6, CD40, P2RY14, MSRB1, CD300LF, C1orf162, ICAM2, SYNM, ITGB4, ACADM, LIPA, PDIA4, IL21R, KIR2DS1, CRTAM, HSD11B1, LCK, KIR2DS4, PTGER2, GPR25, CD53, GZMK, FN1, CMA1, TIMM13, PELO, HS2ST1, FABP5, CD14, CSRP2, CEACAM3, IL17C, HTR2B, TIGIT, CXCR4, PTRH2, CENPF, DUSP14, DAZAP2, ARHGAP25, AIF1, KIR3DL2, CLEC4C, BST1, NCAM1, SLC18A2, FOSL1, TREML1, KIR2DS5, HDAC9, HLA-E, PIK3IP1, BLK, ASGR2, CD109, CCL21, GPX1, ELMOD3, CD59, FFAR2, FSTL1, MYL6B, FCRL1, SPCS3, PTGS2, CD68, FZR1, TMBIM6, CCL26, IL4R, GPR137B, MAGED1, IL12A, ATP5MG, C5orf15, SAV1, STAC, TNFRSF6B, RETREG1, FCAR, CLTB, IARS1, FURIN, CD3D, SPP1, IL17RE, MMP12, UPP1, BIRC5, ITGA4, MRC1, HIGD1A, PTGDR2, FUT5, CD83, RETNLB, BRIP1, SEC14L1, BCL2, CLEC7A, CREB3L4, ABCA1, RNASE2, ADGRE3, CD79B, CCL1, MICA, B3GALNT1, ADRM1, CD70, CEACAM8, IL26, KIR2DS2, RNF141, ESCO2, FZD2, CDA, CTSZ, HSPA4, CETN3, PLAU
